Paper: PMC11035702
Source: Rummagene, which extracts columns of genes from supplementary tables. Genes are given as human symbols even where the study used another organism, and not in the table's order.

Column: 41598_2024_59834_MOESM8_ESM.pdf-0-Genes
Genes (5): GFAP, ATF4, SLC17A7, DDIT3, GAPDH

Column: 41598_2024_59834_MOESM8_ESM.pdf-1-ABCE1
Genes (24): AHSA1, DDIT3, COPA, CLGN, CCT8, BAG1, BIN1, DERL2, DERL1, CDRT4, CREB3L2, ASS1, CALR, ALOX5AP, CANX, CHAF1A, ALPK2, CCT6A, BAG2, ASF1B, ALDH1L2, ABHD16A, CCT2, CREB3L4

Column: 41598_2024_59834_MOESM8_ESM.pdf-1-GPR84
Genes (24): HSPA8, HSPE1, HSP90B1, HSPB1, GRN, MSH6, P4HB, IL6, HSP90AA1, HSPA1A, HSPH1, HSPA4L, MTX1, NFE2L1, HYOU1, INHBE, KISS1R, GRPEL1, HSPA4, ITCH, HPDL, HERPUD1, HSP90AB1, HSPA2

Column: 41598_2024_59834_MOESM8_ESM.pdf-2-DERL3
Genes (21): FKBP5, ERP44, DNAJA1, GBA3, EDEM1, DNAJB6, EML2, DNAJC3, GDF11, DNAJC9, DNAJB11, DNAJC6, DNAJB1, ESR1, ERN1, GBA2, DNAJB5, DNAJA4, DNAJC1, FKBP14, DNAJB9

Column: 41598_2024_59834_MOESM8_ESM.pdf-2-PCK2
Genes (21): SEC63, TIMM8A, TMEM175, SELENOS, PHGDH, SCO1, SERPINH1, SCARB2, SNTB1, SLC7A5, RPS6KA2, TSLP, PSAP, UGCG, SLC3A2, SLC1A5, VLDLR, TNFRSF11B, TFEB, PSAT1, VDR
